Source: Rummagene, which extracts columns of genes from supplementary tables. Genes are given as human symbols even where the study used another organism, and not in the table's order.

Genes (26): A2M, APOA1, C5, CCL2, CCN2, CD14, CDKN1A, CHI3L1, CTSB, CYBB, DBH, FASLG, FGF1, FGF2, FGFR4, LGALS3, MMP13, MMP2, NOX1, NOX3, NOX4, SMAD3, TGFB1, TIMP1, TLR4, TNFRSF1A
Column: pone.0112193.s010.xlsx-28_Fibrosis_relevant_genes-Symbol
Caption: **Table S7**  List of 28 fibrosis-relevant genes collected from literature. (XLSX)  Click here for additional data file

Genes (113): ABCB1, ACHE, ADH4, ADIPOQ, ADM, ADORA2A, AFP, AGT, ALB, ALDH1A1, ALDH1B1, ALDH1L1, ALDH2, AMACR, AQP7, BDH1, BMP7, CA3, CCL2, CDO1, CELA1, CES2, CES3, CNR1, COL3A1, CPS1, CSAD, CSF3, CYGB, CYP17A1, CYP1A2, DIO1, EDN1, ENPP2, ESS2, FABP7, FGF2, FMO1, GCK, GH1, GHR, GOT1, GPT, GSTA2, GSTM1, HACL1, HAO2, HGF, HMOX1, HPSE, HSD17B2, HSD17B6, ID2, IFNA1, IFNA2, IFNG, IGF1, IGFBP1, IGFBP2, IL10, IL1B, ILK, INHBE, ITGB6, KNG1, KRT18, KRT8, LBP, LCN2, LEP, LGALS3, MGAT5, MME, MMP1, MMP13, MMP2, MMP8, MMP9, MT1A, NAT8, NFE2L2, NOS2, NOS3, NR0B2, NT5E, OSM, PC, PCK1, PDGFRB, PLG, POMC, PTGS2, RGN, RNASE4, RPH3AL, SERPINH1, SLC10A1, SLC17A1, SLC37A4, SMAD2, SMAD4, SOCS1, SPARC, SPIN2A, SULT1E1, SULT2A1, TGFB1, TGFBR2, TIMP1, TNF, TRPV1, VEGFA, YBX1
Column: pone.0112193.s011.xlsx-Liver_Cirrhosis_experimental_CT-Gene_Symbol
Caption: **Table S8**  List of 126 experimental liver cirrhosis-relevant genes collected from the Comparative Toxicogenomics Database (CTD). (XLSX)  Click here for additional data file

Genes (898): A2M, ABAT, ABCB6, ABCC2, ABCC5, ABCG1, ABCG5, ABCG8, ABHD3, ABL2, ABLIM3, ACAT1, ACBD4, ACD, ACKR3, ACOT9, ACP1, ACP5, ACSL1, ACTA1, ACTA2, ACTB, ACTC1, ACTL7A, ACTL7B, ACTN1, ACVR1, ADA, ADAM17, ADD3, ADORA3, ADRA1B, AGFG1, AGL, AGT, AGTR1, AHNAK, AIDA, AIF1, AKR1B1, AKR1C3, AKT1, AKT2, AKTIP, ALDH1B1, ALDOA, ALKBH7, ANGPTL3, ANO6, ANXA1, ANXA2, ANXA3, ANXA4, ANXA5, ANXA7, AP1G2, AP1S2, AP3D1, AP3S1, AP5B1, APAF1, APBA1, APBB1IP, APC, APMAP, APOA1, APOBEC1, APOE, APP, APPL1, AR, ARF1, ARF6, ARHGAP9, ARHGDIB, ARHGEF6, ARL11, ARL8A, ARMC1, ARPC1B, ARRB2, ASNS, ATF3, ATP1A1, ATP1B1, ATP6V1B2, ATP6V1D, ATXN1, ATXN3, AUP1, AZIN1, B4GALT5, B9D1, BAG6, BANF1, BASP1, BAX, BBOX1, BCL2, BCL2A1, BCL2L1, BCL2L2, BCR, BDH1, BGLAP, BGN, BICD2, BIRC3, BKGD, BLOC1S2, BLVRA, BMF, BMP2, BNIP3L, BRF2, BTN2A1, C18orf21, C1QA, C1QB, C1QC, C5AR1, C9orf43, CALCOCO2, CALCR, CALM1, CAMK2D, CAPG, CAPN1, CASK, CASP1, CASP12, CASP4, CASP6, CASP7, CAV1, CAVIN3, CCDC126, CCL23, CCL5, CCN2, CCNA2, CCNB2, CCND1, CCNG1, CCR1, CCR3, CCR5, CCT6A, CD163, CD276, CD38, CD4, CD40LG, CD48, CD53, CD5L, CD63, CD68, CD7, CD74, CD83, CD86, CDC42SE1, CDH5, CDK1, CDKN1A, CDKN3, CEBPD, CELA1, CELF2, CEMIP2, CERK, CFD, CFL1, CFP, CHSY1, CIDEA, CKLF, CLEC4A, CLEC4F, CLIC1, CLIC2, CMTM3, CNDP1, CNP, CNPY4, COL12A1, COL1A1, COL1A2, COL3A1, COL4A1, COL4A2, COL5A1, COL5A2, COL6A1, COL6A2, COLEC12, COPS5, COTL1, COX5B, COXFA4L3, CRIP1, CRK, CRTAP, CRYAB, CSF1R, CSN1S1, CTBP2, CTLA4, CTRC, CTSD, CTSE, CTSG, CTSS, CTTNBP2NL, CUEDC1, CUL3, CUL4A, CUL5, CXADR, CXCL1, CXCL10, CXCL12, CXCL13, CXCL16, CXCL9, CXCR1, CXCR4, CYBA, CYBB, CYP2C18, CYRIB, CYTH2, DAO, DBI, DBNDD2, DCK, DCXR, DDC, DDOST, DDX10, DEPDC7, DHRS3, DLG2, DLG3, DLG4, DNAJB5, DOCK3, DOCK7, DPH1, DPP4, DPP7, DRAM1, DUSP16, DYSF, ECI1, ECM1, ECSIT, ECT2, EGF, EGFR, EHD2, EIF4E, EIF4E3, EIF4G2, EIF5A2, ELAVL1, ELOC, ELOVL5, EMB, ENC1, ENPEP, EP300, EPB41L2, EPCAM, ERAP1, ERBB2, ERG, ESD, ESR1, EVL, EXOSC10, EZR, F2R, FABP2, FAHD1, FAM194C, FAN1, FAT1, FBLN1, FBN1, FBXO6, FBXO9, FCER1G, FCGR1A, FCGR3A, FCN1, FGR, FHL1, FHL2, FKBP1A, FLI1, FLNA, FLNC, FLT1, FMNL1, FMNL2, FN1, FOS, FOXA2, FOXO1, FRMD8, FRY, FSTL1, FXYD1, FXYD2, FXYD6, FYN, FZD8, G0S2, G6PC1, GAN, GBP2, GC, GCAT, GCHFR, GCNT1, GET1, GFRA1, GGA3, GGH, GJA1, GLS, GLS2, GMFG, GNA11, GNA14, GNAI1, GNAI2, GNAQ, GNB1, GNB4, GNGT2, GNPDA1, GOLT1B, GPAA1, GPNMB, GPX8, GRB2, GRN, GSC, GSDMB, GSN, GSTA3, GTF3C4, GULP1, GZMA, H2AC11, H2BC21, HADH, HAGH, HCK, HDAC2, HDAC6, HELLS, HEXIM1, HGF, HGS, HIP1, HK3, HLA-DMA, HLA-DMB, HLA-DQA1, HLA-DRA, HLA-DRB1, HLA-G, HLTF, HMOX1, HNRNPA1, HOPX, HOXA3, HOXC11, HPCAL1, HPGDS, HSD11B1L, HSP90AA1, HSP90AB1, HSPA1B, HSPA4, HSPA5, HSPB1, HSPB3, HTT, HYCC2, ICAM2, IFI35, IFITM2, IFNGR1, IFRD1, IGF1, IGF1R, IGF2, IGF2BP3, IGF2R, IGFALS, IGFBP1, IGFBP2, IGFBP3, IGFBP7, IGSF6, IKBKE, IL18, IL18BP, IL2RB, IL2RG, IL33, IL4, IL7R, INHBC, INHBE, INPP5D, INPPL1, INSIG2, IQGAP1, IRF8, ISG15, ISYNA1, ITGA2B, ITGAL, ITGAV, ITGB1, ITGB2, ITGB3, ITSN2, IVD, JAK2, JDP2, JUN, KANK1, KCNJ2, KCNJ8, KIF2A, KIT, KLF6, KLHL1, KLHL13, KLHL34, KLK2, KLK8, KRT18, KRT19, KRT8, KRTAP4-12, KTN1, KYNU, LAPTM5, LBH, LBP, LCN2, LCP1, LCP2, LDHB, LENG1, LGALS1, LGALS2, LGALS3, LGMN, LIMK2, LIMS2, LIN7A, LMNB1, LMO2, LOX, LPCAT1, LPL, LPXN, LRCH3, LRP1, LRRC28, LRRK2, LTA4H, LTB, LTBP1, LUM, LURAP1L, LY86, LY96, LYN, LYZ, MAFB, MAGEA11, MAGEA6, MAGEE1, MAP1LC3A, MAP3K8, MAPK1, MAPK10, MAPK11, MAPK14, MAPK8, MAPK8IP1, MAPK8IP2, MAT2A, MBP, MDH1, MED13, MEOX2, MEPCE, MET, MFAP4, MGMT, MGP, MID1IP1, MINDY3, MIS12, MKI67, MME, MMP15, MMP2, MMP26, MMP9, MNDA, MOB3A, MSI1, MSN, MT2A, MVP, MXI1, MYADM, MYBBP1A, MYC, MYL9, MYLK3, MYO1F, MYO5A, MYOC, MYOD1, NAGK, NAP1L5, NARS1, NAT8, NCAM1, NCAPH, NCK1, NCKAP1L, NCOA1, NCOR2, NDRG1, NDRG2, NEDD4, NEK6, NFKB1, NFKBIE, NFKBIZ, NHSL3, NID1, NID2, NIPBL, NKAPD1, NMI, NNMT, NOCT, NOP56, NOS2, NOX4, NPDC1, NQO2, NR1H2, NR4A1, NREP, NRG1, NSFL1C, NSMF, NUCB1, NUPR1, OLFML3, OTC, OTUB2, OTUD5, OTULINL, PARP14, PAX8, PCK2, PCM1, PDGFA, PDGFRA, PDZK1, PDZRN3, PEA15, PELO, PFKP, PFN1, PGR, PHGDH, PIK3R1, PINK1, PKLR, PKM, PLA2G12A, PLA2G4A, PLAC8, PLAT, PLAU, PLCG1, PLEK, PLEKHB1, PLIN2, PLIN3, PLOD2, PLP2, PLPP1, PLPP2, PLSCR1, PLTP, PLXNA1, PMEPA1, POT1, PPP1CA, PPP1R18, PPP1R3B, PPP1R3C, PPP6R3, PRAF2, PRDX4, PREP, PRKAB2, PRKACA, PRKAR2A, PRKCA, PRKCB, PRKCD, PRNP, PROC, PROCR, PRPF8, PRR13, PRR15, PRTFDC1, PSEN1, PSMA3, PSMB10, PSMB8, PSMB9, PSMD7, PSME2, PSMG3, PSTPIP1, PTAFR, PTER, PTGDS, PTGER2, PTGS1, PTN, PTPN18, PTPN6, PTPRC, PTPRO, PXDN, PYCARD, PYCR1, RAB30, RAB31, RAB32, RAB40B, RAB8B, RABGAP1L, RABGGTA, RAC2, RALGDS, RAMP1, RASSF4, RB1, RBL2, RBM3, RCHY1, RCN2, RDH10, RECK, REEP5, RELA, RETREG1, RGN, RGS10, RGS2, RGS3, RGS5, RHOC, RHOQ, RIF1, RIT1, RMND5B, RNASEL, RNF24, ROBO2, ROCK1, ROPN1L, RPAP1, RPAP2, RPL30, RPS12, RPS5, RTN4, S100A10, S100A11, S100A6, S100A9, S1PR1, SARAF, SASH3, SCAMP1, SCD, SELENOP, SELP, SEMA6D, SENP6, SERPINA3, SERPINA4, SERPINB3, SERPINB9, SERPINH1, SGCA, SGCB, SGK2, SH3BGRL3, SHBG, SHCBP1, SIGLEC5, SIRT2, SIRT7, SKAP2, SLA, SLC10A4, SLC17A1, SLC19A2, SLC20A1, SLC23A1, SLC24A1, SLC25A13, SLC25A24, SLC25A4, SLC39A6, SLC43A2, SLC46A1, SLC4A4, SLC4A7, SLFN12L, SMAD1, SMAD2, SMAD3, SMAD4, SMARCC1, SMC2, SMC5, SMOC2, SMURF2, SNAP23, SNAP29, SNAPIN, SNTA1, SNX7, SOAT1, SOCS2, SOX4, SOX7, SP140, SPARC, SPINK1, SPP1, SPSB4, SPTAN1, SRD5A1, SREBF1, SRGN, SRI, SRR, SS18L2, ST14, STARD13, STAT1, STAT5A, STAU2, STEAP4, STK3, SULT1C2, SUMO1, SUMO2, SUMO3, SYK, SYNRG, TAGLN2, TAP2, TAPBP, TBC1D9, TCF20, TCF4, TCIM, TERF1, TERF2, TERF2IP, TES, TF, TFAP4, TFEC, TFIP11, TFPI2, TGFB1, TGFB2, TGFB3, TGFBR1, TGM2, THBD, THRA, THYN1, TIMP1, TIMP2, TINF2, TKFC, TLR4, TMBIM1, TMBIM4, TMED4, TMEM106A, TMEM109, TMEM165, TMEM43, TMEM65, TMSB10, TMSB4X, TNFAIP8, TNFRSF12A, TNFRSF1A, TOMM20, TOR4A, TP53, TP53I11, TPM1, TPM3, TPM4, TRA2A, TRADD, TRAF2, TRAF3, TRAF6, TRAFD1, TRIM24, TRIM28, TRIM59, TRIP13, TSNAXIP1, TSPO, TSSC4, TTC28, TTN, TUBA1C, TUBB6, TUBG1, TUBGCP2, TUSC3, TYROBP, U2SURP, UBC, UBD, UBQLN1, UGCG, UNC119, UNC5CL, UNC93B1, USP3, USP38, VASP, VAV1, VCF2, VHL, VIM, VIPR1, VOPP1, VSIR, VTN, WFDC2, WIPF1, WLS, YPEL3, YWHAG, YWHAQ, YWHAZ, ZAP70, ZBTB16, ZBTB4, ZDHHC13, ZDHHC2, ZEB2, ZFYVE16, ZNF146, ZNF451, ZNF638, ZNF687, ZRANB1, ZYX
Column: pone.0112193.s009.xlsx-PPI_MODULES_CLEAN_MAP_merg_OUT-Symbol
Caption: **Table S6**  Protein membership in the protein-protein interaction (PPI) network modules and their gene expression data. (XLSX)  Click here for additional data file

Paper: PMC4224449
